Paper: PMC3580430
Gene lists read by software from the paper's tables and supplementary files (Rummagene). Names were converted to human gene symbols, whatever the organism studied; row order is not kept.

Column: scrt130-S7.XLSX-Additional_file_7-Unnamed_1
Caption: 0.05 for DEGs with higher expression in patient relative to control fibroblasts (Additional file **7**)  Additional file 7Gene Ontology (GO) analysis of differentially expressed genes (DEGs) between childhood cerebral adrenoleukodystrophy (CCALD) patient and healthy donor control fibroblasts. GO analysis of DEGs between CCALD patient and healthy donor control fibroblasts is provided  Click here for file
Genes (17): ASF1A MED1 SOX9 TSEN15 HSPA9 TCEA1 MAGOH P4HA3 LMO4 RCC2 RBBP4 HNRNPA2B1 IPO5 XPOT CDKN1C EXOSC6 ATF5

Column: scrt130-S9.XLSX-Additional_File_9-Unnamed_3
Caption: from two CCALD donors and nine control iPSCs from three healthy donors (Additional file **9**)  Additional file 9Differential gene expression between childhood cerebral adrenoleukodystrophy (CCALD) patient and healthy donor control iPSCs. A complete list of differentially expressed genes (DEGs) between CCALD patient and healthy donor control induced pluripotent stem cells (iPSCs) is provided  Click here for file
Genes (69): PLA2G2A NOTCH1 TIA1 SURF1 CDK10 SLC7A8 ZNF302 SLC2A3 MLST8 IMPA1 TCFL5 SMC4 MAP3K7 BSG NSUN5 DNAJC15 NR2C1 AKR1C2 TARBP1 TUBGCP2 KRCC1 STX7 EIF4B CEP57 NDC80 NLK THBS1 BTAF1 SDAD1 BUD23 EIF4G3 TASOR DNPH1 EIPR1 B4GALT2 CRCP SET ZNF638 ZFP36L1 CSNK1G2 BBS4 MAPK8 KATNBL1 NUDCD3 RRP7A CPNE1 RNF220 BTG1 NAAA GFOD2 AMT CD200 FOLR1 KIF22 TTC31 FBLN1 CHTOP BORA EP300 VPS16 CARS2 PEX11B RFX5 ULK1 OPN3 PGLS TTLL4 METTL18 ZNF646

Column: scrt130-S10.XLSX-Additional_File_10-Unnamed_1
Caption: 0.05 for DEGs with higher expression in patient relative to control cells (Additional file **10**)  Additional file 10Gene Ontology (GO) analysis of differentially expressed genes (DEGs) between childhood cerebral adrenoleukodystrophy (CCALD) patient and healthy donor control induced pluripotent stem cells (iPSCs). GO analysis of DEGs between CCALD patient and healthy donor control iPSCs is provided  Click here for file
Genes (20): EP300 AKR1C2 FOLR1 THBS1 GFOD2 SLC7A8 BUD23 CRCP BSG BTG1 PLA2G2A MAPK8 SURF1 NOTCH1 ZFP36L1 NAAA ZNF646 SET SLC2A3 EIF4B

Column: scrt130-S12.XLSX-Additional_File_12-Unnamed_1
Caption: 0.25 unit difference in average β-values and B-H corrected P < 0.05 (Additional file **12**)  Additional file 12Differentially methylated loci (DML) between fibroblasts and induced pluripotent stem cells (iPSCs). A complete list of DML between fibroblasts and iPSCs is provided  Click here for file
Genes (203): ZMIZ1 SEMA5B CAPZB DIP2C HERC1 ARHGEF10L ATP2C2 IRS1 TPPP CNIH3 SUGCT FYCO1 PTPN6 PUS7 FAM20C ITPKB XPO6 RRM2 CHRM1 SELPLG SIK3 TRPM1 VWA2 CAPN1 FAM78B LOXL2 E2F2 NR2F1 AKAP8L CYP2W1 CFDP1 CYGB RXRA TNFRSF1B LINGO3 SKI TONSL SEMA6A TNXB HOXD3 ANO8 CFAP45 SPACA6 WIPF1 CHSY1 LRRC14B EIF3G TENM4 ACTN4 HTRA4 ZNF536 NGF OTUD7A HDAC4 EPAS1 TBC1D16 CRISPLD2 ADARB2 FHAD1 PDCD1 GMDS SH3RF3 DRC10 KRT32 ADGRA1 UST DMRT1 RBFOX3 HOXB1 SLC6A3 SLC27A1 UAP1 CCDC102A JAKMIP3 FAM180A HUNK BMERB1 COL1A1 PDE7B LRIG1 LRRFIP1 HOXD9 METAP1D PPP1R16B RASA3 SLC6A18 CBX8 GRAMD4 TNS3 PRKCE ZFR FRMD4A PCDHB15 ZNF423 LSP1 DUSP1 ALDH1A3 RAI1 BCAT1 BMP6 MRC2 ADAMTS5 TSNARE1 MAP3K6 MYOM3 ANTXR2 TMEM109 TG POR CSMD1 ASPSCR1 CRYL1 CBFA2T3 SH3GL1 VAC14 SHANK2 EBF1 TEX29 MXRA8 TTR TESPA1 FHL2 SLCO4A1 HS3ST4 MCOLN2 GNA12 MAP7D1 VPS37B FOSL2 SCOC SLC9A1 TYK2 THBS4 CBLN2 ADCY9 COL5A3 JARID2 NTN1 ZC3H3 PLEKHG3 WFDC3 CDKAL1 HIP1 TRIO NHSL3 TRIP10 UNC5B ACSBG1 SNED1 CHST11 TCF7L1 CAVIN1 C4orf50 WNT5A TMEM132C ERGIC1 CUX2 MSX1 LMCD1 MSC F2RL3 FLT1 PCOLCE SPSB4 TRPM8 SCFD2 CLN8 IFT140 ATOH8 STC2 CDX1 ABCB8 DCLK1 PTPRG EBF3 ZNF727 MYADML2 KIAA0513 GPR68 FAAP20 SNX29 SYT7 TTF2 HOXA5 ZBTB7A CBX4 HSPA12B EIPR1 CFAP74 HRH1 CARD11 TMEM184B PRDM6 FOXK1 LRP1 NXN ALK DPP6 PPM1F ZNF395 SLC9A9 CD248 DPT
